Paper: PMC11863362
Source: Rummagene, which extracts columns of genes from supplementary tables. Genes are given as human symbols even where the study used another organism, and not in the table's order.

Column: ALZ-21-e70019-s004.xlsx-AD_miRNA-genes_not_manually_cur-Supplemental_Table_1_Predicted_mRNA_targets_for_AD-related_miRNAs
Genes (347): ABCF3, ABI2, ACTR1B, ACVR1C, ADAM19, ADAMTS12, ADRB2, AHCTF1, AKAP10, AKAP9, ANAPC15, ANKIB1, ANKRA2, ANO4, ARHGAP21, ARHGAP28, ARHGAP29, ARHGEF38, ARID3B, ATF2, ATOSA, ATP13A1, ATP6V0E1, B3GALT4, BAAT, BACH1, BAZ2B, BCL2, BDP1, BIRC3, BOD1, BRD10, BRINP3, BRWD1, BRWD3, CAPRIN2, CCDC71L, CCDC97, CCNE2, CCNJ, CCNT2, CCT3, CD79A, CDC37L1, CDCA7, CDH20, CELSR3, CEMIP2, CEP70, CERS6, CETN2, CHD1, CHD7, CHL1, CHST2, CLCN6, COIL, COL1A2, COL3A1, CPEB4, CTDSPL, CYBB, DBF4B, DCBLD1, DDI2, DESI2, DLL4, DNAJC13, DUSP11, EFNA3, ELANE, ELOVL5, ENOPH1, EP300, EPC2, ERCC6, ERLIN1, ESRRG, FAM168A, FAM91A1, FAT3, FGFR3, FIGN, FLRT2, FNDC3A, FOSL2, FOXM1, FRAS1, FRMD4B, FRS2, FST, FXR2, FZD3, GALNT1, GALNT2, GALNT7, GAN, GAS2L3, GATM, GIGYF1, GLCCI1, GNA13, GNAS, GNPDA1, GNRH1, GOLT1B, GPHB5, GPHN, GPR180, GRAMD1B, GRB10, GRID1, GRK5, GSG1, GYG2, HERC2, HIP1, HNRNPM, HOXA3, HPS3, HSPA14, HSPA9, IFITM10, IGDCC3, IGF2BP1, INO80D, IRAK1, IRS1, ITPRIP, JAK1, JARID2, JMJD6, KANSL1L, KCNMB4, KDM6A, KIF23, KLF6, KLHL20, KLHL28, KPNA6, LCE1E, LCLAT1, LCOR, LHX1, LIN28A, LIN28B, LIPT2, LMBR1L, LNX2, LRIG1, LRIG2, LRIG3, MAML1, MAN1A2, MAP3K1, MAP3K2, MAP4K3, MAP4K4, MAPK6, MAPKAP1, MAPRE2, MAT2A, MCOLN2, MDGA2, MECP2, MED8, METTL2A, MGST3, MIER3, MMD, MRPL51, MRPS5, MSANTD7, MTDH, MTMR3, MYBL2, MZT1, NAA15, NAALADL2, NCEH1, NDEL1, NDUFB5, NFAT5, NGF, NMD3, NOVA1, NR3C1, NR4A2, NR6A1, NUFIP2, NUTF2, OGT, OSBPL10, OSBPL6, OXA1L, PABPC1L, PAPOLA, PBX3, PCDH10, PCDH9, PDE7A, PFN2, PHF19, PHTF2, PIP4K2A, PIR, PKN2, PLAC8, PLAGL2, PLEKHG6, PLK2, PLOD1, PNP, POGLUT3, POLH, POLQ, POLR3B, POLR3C, POU6F2, PPARGC1B, PPP1R15B, PPP1R18, PPP2R2D, PPP4R3A, PRDM1, PRKAR2A, PROSER1, PRTG, PSMA3, PSMB3, PSMD11, PTCH1, PTGFRN, PTPRD, PUM1, PUM2, R3HDM1, RAB11FIP2, RAB21, RAB22A, RAB5A, RAB5C, RARG, RBFOX2, RBM26, RBMS1, REPS1, REV3L, RFX6, RHEBL1, RHOB, RICTOR, RIOK2, RNF40, RORA, RREB1, SALL4, SATB1, SCN2A, SCN8A, SEC23A, SELENOF, SEPTIN10, SETD7, SGCB, SH3PXD2A, SHC1, SIX4, SKIL, SLC1A4, SLC2A12, SLITRK2, SMARCAD1, SMC4, SMIM13, SNAI1, SNX10, SNX18, SOCS1, SOCS2, SOCS3, SOS1, SOWAHC, SOX11, SOX4, SP4, SPAG9, SPEN, SPRYD4, SS18, ST8SIA4, STARD7, STK3, STK39, STT3A, STX3, SYNCRIP, TAOK1, TBC1D10B, TDG, TENT5A, TGFBR1, TGFBR2, TGFBR3, TGFBRAP1, TGIF1, TMEM170B, TMEM181, TNRC6A, TNRC6B, TOP1, TOR1AIP1, TRIM71, TRIM8, TRIR, TTC33, TTLL4, TTN, TXNDC15, TXNL4B, UBE2I, UBE2J1, UBN2, ULK3, USP44, UTRN, VASH2, VEGFA, VSNL1, WNT9A, XKR4, YIPF5, YOD1, ZBTB20, ZCCHC9, ZEB2, ZFAT, ZFP91, ZNF107, ZNF138, ZNF423, ZNF57, ZNF608, ZNF641, ZNF644, ZNF710, ZWINT

Column: ALZ-21-e70019-s004.xlsx-AD_miRNA-genes_not_manually_cur-Unnamed_1
Genes (350): ABCF3, ABI2, ACTR1B, ACVR1C, ADAM19, ADAMTS12, ADRB2, AHCTF1, AKAP10, AKAP9, ANAPC15, ANKIB1, ANKRA2, ANO4, ARHGAP21, ARHGAP28, ARHGAP29, ARHGEF38, ARID3B, ATF2, ATOSA, ATP13A1, ATP6V0E1, B3GALT4, BAAT, BACH1, BAZ2B, BCL2, BDP1, BIRC3, BOD1, BRD10, BRINP3, BRWD1, BRWD3, C3orf38, C8orf58, C9orf40, CAPRIN2, CCDC71L, CCDC97, CCNE2, CCNJ, CCNT2, CCT3, CD79A, CDC37L1, CDCA7, CDH20, CELSR3, CEMIP2, CEP70, CERS6, CETN2, CHD1, CHD7, CHL1, CHST2, CLCN6, COIL, COL1A2, COL3A1, CPEB4, CTDSPL, CYBB, DBF4B, DCBLD1, DDI2, DESI2, DLL4, DNAJC13, DORIP1, DUSP11, EFNA3, ELANE, ELOVL5, ENOPH1, EP300, EPC2, ERCC6, ERLIN1, ESRRG, FAM168A, FAM91A1, FAT3, FGFR3, FIGN, FLRT2, FNDC3A, FOSL2, FOXM1, FRAS1, FRMD4B, FRS2, FST, FXR2, FZD3, GALNT1, GALNT2, GALNT7, GAN, GAS2L3, GATM, GIGYF1, GLCCI1, GNA13, GNAS, GNPDA1, GNRH1, GOLT1B, GPHB5, GPHN, GPR180, GRAMD1B, GRB10, GRID1, GRK5, GSG1, GYG2, HERC2, HIP1, HNRNPM, HOXA3, HPS3, HSPA9, IFITM10, IGDCC3, IGF2BP1, INO80D, IRAK1, IRS1, ITPRIP, JAK1, JARID2, JMJD6, KANSL1L, KCNMB4, KDM6A, KIF23, KLF6, KLHL20, KLHL28, KPNA6, LCE1E, LCLAT1, LCOR, LHX1, LIN28A, LIN28B, LIPT2, LMBR1L, LNX2, LRIG1, LRIG2, LRIG3, MAML1, MAN1A2, MAP3K1, MAP3K2, MAP4K3, MAP4K4, MAPK6, MAPKAP1, MAPRE2, MAT2A, MCOLN2, MDGA2, MECP2, MED8, METTL2A, MGST3, MIER3, MMD, MRPL51, MRPS5, MSANTD7, MTDH, MTMR3, MYBL2, MZT1, NAA15, NAALADL2, NCEH1, NDEL1, NDUFB5, NFAT5, NGF, NMD3, NOVA1, NR3C1, NR4A2, NR6A1, NUFIP2, NUTF2, OGT, OSBPL10, OSBPL6, OXA1L, PABPC1L, PAPOLA, PBX3, PCDH10, PCDH9, PDE7A, PFN2, PHF19, PHTF2, PIP4K2A, PIR, PKN2, PLAC8, PLAGL2, PLEKHG6, PLK2, PLOD1, PNP, POGLUT3, POLH, POLQ, POLR3B, POLR3C, POU6F2, PPARGC1B, PPP1R15B, PPP1R18, PPP2R2D, PPP4R3A, PRDM1, PRKAR2A, PROSER1, PRTG, PSMA3, PSMB3, PSMD11, PTCH1, PTGFRN, PTPRD, PUM1, PUM2, R3HDM1, RAB11FIP2, RAB21, RAB22A, RAB5A, RAB5C, RARG, RBFOX2, RBM26, RBMS1, REPS1, REV3L, RFX6, RHEBL1, RHOB, RICTOR, RIOK2, RNF40, RORA, RREB1, SALL4, SATB1, SCN2A, SCN8A, SEC23A, SELENOF, SEPTIN10, SETD7, SGCB, SH3PXD2A, SHC1, SIX4, SKIL, SLC1A4, SLC2A12, SLITRK2, SMARCAD1, SMC4, SMIM13, SNAI1, SNX10, SNX18, SOCS1, SOCS2, SOCS3, SOS1, SOWAHC, SOX11, SOX4, SP4, SPAG9, SPEN, SPRYD4, SS18, ST8SIA4, STARD7, STK3, STK39, STT3A, STX3, SYNCRIP, TAOK1, TBC1D10B, TDG, TENT5A, TGFBR1, TGFBR2, TGFBR3, TGFBRAP1, TGIF1, TMEM170B, TMEM181, TNRC6A, TNRC6B, TOP1, TOR1AIP1, TRIM71, TRIM8, TRIR, TTC33, TTLL4, TTN, TXNDC15, TXNL4B, UBE2I, UBE2J1, UBN2, ULK3, USP44, UTRN, VASH2, VEGFA, VSNL1, WNT9A, XKR4, YIPF5, YOD1, ZBTB20, ZCCHC9, ZEB2, ZFAT, ZFP91, ZNF107, ZNF138, ZNF423, ZNF57, ZNF608, ZNF641, ZNF644, ZNF710, ZWINT

Column: ALZ-21-e70019-s008.xlsx-MCI_miRNA-genes_not_manually_cu-Supplemental_Table_3_Predicted_mRNA_targets_for_MCI-related_miRNAs
Genes (282): ABCF3, ACTC1, ACVR1, ACVR2B, ADAM10, ADAM19, ANKHD1, ANKRA2, APEH, ARHGAP12, ARID4A, ASCC3, ASCL1, ASXL3, ATF2, ATOSA, ATP6V1B2, BAZ2B, BCL2L11, BCORL1, BDP1, BIN2, BMP2, BRD10, BRWD1, BRWD3, CADM2, CADPS, CBFB, CCDC117, CCNE2, CCNT2, CDC37L1, CDK6, CECR2, CELF2, CELSR3, CEP350, CHD1, CHD7, CHL1, CHST1, CHST2, COG2, COL25A1, CPM, CPNE8, CPSF6, CPT1A, CYRIA, DACH1, DCBLD1, DCUN1D3, DEPDC5, DERL1, DESI2, DGKH, DHRS7, DLG2, DLL4, DNASE1L1, EED, EFNA3, ELMOD2, ELOVL5, EMB, EMX1, EPC2, ERLIN1, EXOSC10, FAM178B, FAM91A1, FBXO6, FHIP2A, FIGN, FOS, FOSL2, FOXD1, FOXG1, FOXN2, FST, FZD3, GADD45A, GALNT1, GALNT2, GALNT7, GIGYF1, GLCCI1, GPR157, GRIN2D, GUCY1A2, HGF, HNRNPA3, HSP90AB1, ICAM3, INO80C, INO80D, IP6K3, ITPRIP, JAKMIP2, JDP2, JOSD1, KIAA1549, KLHL20, KLHL28, KLHL29, KXD1, LARP1, LARP4, LCLAT1, LCOR, LHX1, LHX8, LIMCH1, LIN28B, LMBR1L, LRCH2, LRRC17, LRRC8D, LSR, LTBR, LUC7L3, MAML1, MAN1A2, MAP3K21, MAP4K4, MAST4, MAT2A, MBOAT1, MED13, METTL2A, MEX3B, MEX3C, MIER3, MMD, MMP16, MRPS5, MTDH, MTERF2, MYBL2, MYO10, MZT1, N4BP2, NAALADL2, NCKAP1, NDEL1, NEFL, NEMP2, NEO1, NFATC3, NHLRC2, NR2F2, NR4A2, NT5E, NUCB1, NUFIP2, NUS1, PAPOLA, PARP8, PCDH10, PDE7A, PDSS1, PELI1, PEX5L, PFN2, PHTF2, PIP4K2A, PIP5KL1, PLAGL2, PLCG2, PLPPR4, PMPCB, POLR3E, PPARGC1B, PPM1J, PPP1R18, PRDM1, PRLR, PROSER1, PSMD12, PTGFRN, PURA, R3HDM1, RAB14, RAB22A, RAB34, RAB38, RAB40C, RASA1, RASA2, RBM27, RFX3, RFX6, RGS17, RHEBL1, RHOB, RND3, RNF220, ROR1, RORA, RRAD, RSF1, RUBCNL, RUNX2, SALL4, SCARA5, SCN2A, SCN3A, SCN8A, SEC62, SEMA3A, SEMA3B, SEPTIN8, SETD7, SGCB, SGCG, SH3PXD2A, SHROOM2, SLC12A2, SLC30A1, SLITRK5, SNAI1, SNX18, SOCS1, SOCS3, SOWAHC, SOX4, SP4, SPEN, SSH3, ST8SIA4, STAP2, STIM2, STK39, STMN2, STOX2, STX6, STYX, SULT1A2, SULT2B1, SYNGR3, SYTL2, TAOK1, TASP1, TBC1D10B, TDG, TENM1, TENM3, TENT2, TLK2, TMCC1, TMEFF1, TMEM170B, TMEM181, TMEM205, TMOD2, TNFAIP2, TNRC6A, TNRC6B, TRIP12, TSACC, TTLL7, TTN, TWF1, UBE2J1, UBN2, UNC5C, USP48, VAMP3, VAT1L, WDR82, XPR1, YOD1, ZCCHC3, ZCCHC9, ZCWPW1, ZNF185, ZNF24, ZNF608, ZNF644, ZNF81, ZSWIM6

Column: ALZ-21-e70019-s008.xlsx-MCI_miRNA-genes_not_manually_cu-Unnamed_1
Genes (286): ABCF3, ACTC1, ACVR1, ACVR2B, ADAM10, ADAM19, ANKHD1, ANKRA2, APEH, ARHGAP12, ARID4A, ASCC3, ASCL1, ASXL3, ATF2, ATOSA, ATP6V1B2, BAZ2B, BCL2L11, BCORL1, BDP1, BIN2, BMP2, BRD10, BRWD1, BRWD3, C11orf58, C1orf21, C3orf18, CADM2, CADPS, CBFB, CCDC117, CCNE2, CCNT2, CDC37L1, CDK6, CECR2, CELF2, CELSR3, CEP350, CHD1, CHD7, CHL1, CHST1, CHST2, COG2, COL25A1, CPM, CPNE8, CPSF6, CPT1A, CYRIA, DACH1, DCBLD1, DCUN1D3, DEPDC5, DERL1, DESI2, DGKH, DHRS7, DLG2, DLL4, DNASE1L1, EED, EFNA3, ELMOD2, ELOVL5, EMB, EMX1, EPC2, ERLIN1, EXOSC10, FAM178B, FAM91A1, FBXO6, FHIP2A, FIGN, FOS, FOSL2, FOXD1, FOXG1, FOXN2, FST, FZD3, GADD45A, GALNT1, GALNT2, GALNT7, GIGYF1, GLCCI1, GPR157, GRIN2D, GUCY1A2, HGF, HNRNPA3, HSP90AB1, ICAM3, INO80C, INO80D, IP6K3, ITPRIP, JAKMIP2, JDP2, JOSD1, KIAA1549, KLHL20, KLHL28, KLHL29, KXD1, LARP1, LARP4, LCLAT1, LCOR, LHX1, LHX8, LIMCH1, LIN28B, LMBR1L, LRCH2, LRRC17, LRRC8D, LSR, LTBR, LUC7L3, MAML1, MAN1A2, MAP3K21, MAP4K4, MAST4, MAT2A, MBOAT1, MED13, METTL2A, MEX3B, MEX3C, MIER3, MMD, MMP16, MRPS5, MTDH, MTERF2, MYBL2, MYO10, MZT1, N4BP2, NAALADL2, NCKAP1, NDEL1, NEFL, NEMP2, NEO1, NFATC3, NHLRC2, NR2F2, NR4A2, NT5E, NUCB1, NUFIP2, NUS1, PAPOLA, PARP8, PCDH10, PDE7A, PDSS1, PELI1, PEX5L, PFN2, PHTF2, PIP4K2A, PIP5KL1, PLAGL2, PLCG2, PLPPR4, PMPCB, POLR3E, PPARGC1B, PPM1J, PPP1R18, PRDM1, PRLR, PROSER1, PSMD12, PTGFRN, PURA, QNG1, R3HDM1, RAB14, RAB22A, RAB34, RAB38, RAB40C, RASA1, RASA2, RBM27, RFX3, RFX6, RGS17, RHEBL1, RHOB, RND3, RNF220, ROR1, RORA, RRAD, RSF1, RUBCNL, RUNX2, SALL4, SCARA5, SCN2A, SCN3A, SCN8A, SEC62, SEMA3A, SEMA3B, SEPTIN8, SETD7, SGCB, SGCG, SH3PXD2A, SHROOM2, SLC12A2, SLC30A1, SLITRK5, SNAI1, SNX18, SOCS1, SOCS3, SOWAHC, SOX4, SP4, SPEN, SSH3, ST8SIA4, STAP2, STIM2, STK39, STMN2, STOX2, STX6, STYX, SULT1A2, SULT2B1, SYNGR3, SYTL2, TAOK1, TASP1, TBC1D10B, TDG, TENM1, TENM3, TENT2, TLK2, TMCC1, TMEFF1, TMEM170B, TMEM181, TMEM205, TMOD2, TNFAIP2, TNRC6A, TNRC6B, TRIP12, TSACC, TTLL7, TTN, TWF1, UBE2J1, UBN2, UNC5C, USP48, VAMP3, VAT1L, WDR82, XPR1, YOD1, ZCCHC3, ZCCHC9, ZCWPW1, ZNF185, ZNF24, ZNF608, ZNF644, ZNF81, ZSWIM6

Column: ALZ-21-e70019-s010.xlsx-resilience_mRNAs-Supplemental_Table_5_Predicted_mRNA_targets_for_resilience-related_miRNAs
Genes (200): ADRB1, AGO3, AK4, ANGEL1, ANKRD40, ANKRD44, APPL1, ARGLU1, ARHGEF17, ARHGEF38, ARID1B, ARID2, ARID3B, ARRDC3, ATRX, ATXN3, B3GALT2, BCAT2, BCL11B, BCL2L11, BSDC1, BTG2, CACNA1I, CAMK1D, CD69, CFL2, CHMP7, CIC, CNEP1R1, CNIH1, COL27A1, CPEB2, CPEB3, CPEB4, CRTAP, CUX1, CXCL8, CXXC4, DCAF6, DENND4B, DKK3, DNAJB9, DSCAML1, DUSP10, DUSP5, EDEM1, EFR3A, ELL2, ERGIC2, EVI5, FAM110C, FAM135A, FAM20C, FBXW7, FHIP2A, FIGN, FLI1, FLRT2, FMN2, FMR1, FNIP2, FXR1, GFPT2, GOLGA3, GOLGA4, GPR180, GRAMD1B, GRAMD2B, HIPK3, HMBOX1, HMX3, HYCC2, IGDCC3, IGF2BP1, IGF2BP3, ITGA5, ITGAV, ITPRID2, JMY, JUN, KANK2, KAT2B, KLF2, KLF4, KLHL11, KLHL21, LATS2, LHFPL2, LIN28B, LMBR1L, LRIG3, MAN2A1, MAP1B, MAP2K4, MARCKS, MFHAS1, MIA3, MMD, MRPL51, MYCBP2, MYLIP, MYO1B, NECAP1, NEFH, NEFL, NEFM, NLGN1, NOVA1, NOX1, NR6A1, NRM, OSBPL11, OTUD3, OXR1, PCDH11X, PCDHA12, PDE10A, PGAM1, PHLPP2, PKD1, PKDCC, PLAC8, PLEKHB2, PNISR, POLK, PPP1R12A, PPP1R18, PPP1R37, PRTG, PTAR1, PTBP2, PTBP3, PTPRO, QKI, RAD21, RAP2C, RBFOX2, RBM47, RECK, REEP1, REST, RGS3, RHPN2, RIC1, RNF11, RNF141, RNF38, RPS6KB1, RTF1, SAMD15, SCN2A, SEC23A, SERTAD3, SESN1, SESN3, SGK3, SLC12A5, SLC16A2, SLC24A3, SLC50A1, SLX4, SMARCAD1, SNN, SOS2, SOX4, SOX5, SOX6, SPOCK2, ST6GAL2, SULT2B1, SYNJ1, TAFA1, TAGAP, TENT4A, TEX2, TGIF1, TIMP2, TM4SF1, TMEM170B, TNRC6B, TOB1, TOB2, TRIM71, TSC22D1, TSC22D2, TULP4, UBE2W, UBE2Z, UGP2, USP28, VCPIP1, WAPL, WASL, WWP2, YOD1, ZBTB35, ZEB1, ZFTA, ZNF185, ZNF644

Column: ALZ-21-e70019-s010.xlsx-resilience_mRNAs-Unnamed_1
Genes (201): ADRB1, AGO3, AK4, ANGEL1, ANKRD40, ANKRD44, APPL1, ARGLU1, ARHGEF17, ARHGEF38, ARID1B, ARID2, ARID3B, ARRDC3, ATRX, ATXN3, B3GALT2, BCAT2, BCL11B, BCL2L11, BSDC1, BTG2, CACNA1I, CAMK1D, CD69, CFL2, CHMP7, CIC, CNEP1R1, CNIH1, COL27A1, CPEB2, CPEB3, CPEB4, CRTAP, CUX1, CXCL8, CXXC4, DCAF6, DENND4B, DKK3, DNAJB9, DORIP1, DSCAML1, DUSP10, DUSP5, EDEM1, EFR3A, ELL2, ERGIC2, EVI5, FAM110C, FAM135A, FAM20C, FBXW7, FHIP2A, FIGN, FLI1, FLRT2, FMN2, FMR1, FNIP2, FXR1, GFPT2, GOLGA3, GOLGA4, GPR180, GRAMD1B, GRAMD2B, HIPK3, HMBOX1, HMX3, HYCC2, IGDCC3, IGF2BP1, IGF2BP3, ITGA5, ITGAV, ITPRID2, JMY, JUN, KANK2, KAT2B, KLF2, KLF4, KLHL11, KLHL21, LATS2, LHFPL2, LIN28B, LMBR1L, LRIG3, MAN2A1, MAP1B, MAP2K4, MARCKS, MFHAS1, MIA3, MMD, MRPL51, MYCBP2, MYLIP, MYO1B, NECAP1, NEFH, NEFL, NEFM, NLGN1, NOVA1, NOX1, NR6A1, NRM, OSBPL11, OTUD3, OXR1, PCDH11X, PCDHA12, PDE10A, PGAM1, PHLPP2, PKD1, PKDCC, PLAC8, PLEKHB2, PNISR, POLK, PPP1R12A, PPP1R18, PPP1R37, PRTG, PTAR1, PTBP2, PTBP3, PTPRO, QKI, RAD21, RAP2C, RBFOX2, RBM47, RECK, REEP1, REST, RGS3, RHPN2, RIC1, RNF11, RNF141, RNF38, RPS6KB1, RTF1, SAMD15, SCN2A, SEC23A, SERTAD3, SESN1, SESN3, SGK3, SLC12A5, SLC16A2, SLC24A3, SLC50A1, SLX4, SMARCAD1, SNN, SOS2, SOX4, SOX5, SOX6, SPOCK2, ST6GAL2, SULT2B1, SYNJ1, TAFA1, TAGAP, TENT4A, TEX2, TGIF1, TIMP2, TM4SF1, TMEM170B, TNRC6B, TOB1, TOB2, TRIM71, TSC22D1, TSC22D2, TULP4, UBE2W, UBE2Z, UGP2, USP28, VCPIP1, WAPL, WASL, WWP2, YOD1, ZBTB35, ZEB1, ZFTA, ZNF185, ZNF644

Column: ALZ-21-e70019-s012.xlsx-2024_5_22_21_17_53-Supplemental_Table_7_Predicted_mRNA_targets_for_cognition-related_miRNAs
Genes (24): ABI2, ANKIB1, ARHGEF38, ARID3B, FIGN, FNDC3A, IGDCC3, IGF2BP1, LIN28B, LRIG3, MDGA2, MRPL51, NOVA1, NR6A1, PCDH9, PKN2, PRTG, PTPRD, SELENOF, SLITRK2, SMARCAD1, STT3A, TRIM71, YOD1

Column: ALZ-21-e70019-s012.xlsx-2024_5_22_21_17_53-Unnamed_1
Genes (25): ABI2, ANKIB1, ARHGEF38, ARID3B, DORIP1, FIGN, FNDC3A, IGDCC3, IGF2BP1, LIN28B, LRIG3, MDGA2, MRPL51, NOVA1, NR6A1, PCDH9, PKN2, PRTG, PTPRD, SELENOF, SLITRK2, SMARCAD1, STT3A, TRIM71, YOD1

Column: ALZ-21-e70019-s011.xlsx-2024_5_22_21_24_33-Supplemental_Table_8_Predicted_mRNA_targets_for_pathology-related_miRNAs
Genes (290): ABCF3, ACTC1, ACVR1, ADAM19, AKAP10, ANKHD1, ANKRA2, APEH, ARHGAP21, ARHGAP29, ARHGEF38, ARID3B, ARID4A, ASCC3, ASXL3, ATF2, ATOSA, ATP6V1B2, B3GALT4, BAAT, BAZ2B, BCL2, BDP1, BIN2, BOD1, BRD10, BRWD1, BRWD3, CADPS, CBFB, CCDC117, CCNE2, CCNT2, CCT3, CD79A, CDC37L1, CDK6, CECR2, CELSR3, CETN2, CHD1, CHD7, CHL1, CHST1, CHST2, CLCN6, COG2, COL25A1, CPNE8, CYRIA, DCBLD1, DCUN1D3, DEPDC5, DERL1, DESI2, DGKH, DLL4, DUSP11, EED, EFNA3, ELMOD2, ELOVL5, ENOPH1, EP300, EPC2, ERLIN1, EXOSC10, FAM91A1, FHIP2A, FIGN, FLRT2, FOSL2, FOXD1, FOXN2, FRAS1, FRS2, FST, FZD3, GALNT1, GALNT2, GALNT7, GIGYF1, GLCCI1, GPHB5, GPR157, GRAMD1B, GRB10, HNRNPA3, HNRNPM, HPS3, HSPA9, IGDCC3, IGF2BP1, INO80D, IP6K3, ITPRIP, JAK1, JAKMIP2, JARID2, JDP2, JMJD6, JOSD1, KIAA1549, KLF6, KLHL20, KLHL28, KPNA6, KXD1, LARP4, LCLAT1, LCOR, LHX1, LHX8, LIMCH1, LIN28B, LIPT2, LMBR1L, LNX2, LRCH2, LRIG1, LRIG3, LRRC17, LRRC8D, LSR, MAML1, MAN1A2, MAP3K2, MAP3K21, MAP4K4, MAPRE2, MAST4, MAT2A, MBOAT1, METTL2A, MEX3B, MGST3, MIER3, MMD, MMP16, MRPL51, MRPS5, MTDH, MTMR3, MYBL2, MYO10, MZT1, NAALADL2, NCEH1, NDEL1, NDUFB5, NEFL, NEMP2, NFATC3, NMD3, NR3C1, NR4A2, NR6A1, NT5E, NUCB1, NUFIP2, NUS1, NUTF2, PABPC1L, PAPOLA, PCDH10, PDE7A, PDSS1, PEX5L, PFN2, PHTF2, PIP4K2A, PIP5KL1, PIR, PLAGL2, PLK2, PLPPR4, PNP, POLH, POLR3C, POLR3E, PPARGC1B, PPM1J, PPP1R18, PPP4R3A, PRDM1, PRLR, PROSER1, PRTG, PSMA3, PSMD11, PTGFRN, R3HDM1, RAB14, RAB22A, RAB34, RAB38, RAB5A, RARG, RASA1, REPS1, RFX6, RGS17, RHEBL1, RHOB, RIOK2, RND3, RNF220, RNF40, ROR1, RORA, RRAD, RREB1, RUBCNL, RUNX2, SALL4, SATB1, SCARA5, SCN2A, SCN3A, SCN8A, SEC62, SEMA3A, SEPTIN8, SETD7, SGCB, SH3PXD2A, SHC1, SIX4, SLC12A2, SMARCAD1, SMIM13, SNAI1, SNX18, SOCS1, SOCS2, SOCS3, SOS1, SOWAHC, SOX11, SP4, SPEN, ST8SIA4, STARD7, STIM2, STK39, STOX2, STX3, SYNGR3, TAOK1, TASP1, TBC1D10B, TDG, TENM1, TENM3, TENT2, TENT5A, TGFBR2, TGFBRAP1, TGIF1, TMCC1, TMEFF1, TMEM170B, TMEM181, TMOD2, TNFAIP2, TNRC6A, TNRC6B, TOP1, TRIM71, TRIP12, TTLL7, TTN, TWF1, TXNDC15, TXNL4B, UBE2J1, UBN2, UNC5C, USP48, VAMP3, VAT1L, VEGFA, WDR82, XPR1, YIPF5, YOD1, ZFAT, ZNF608, ZNF644, ZNF710

Column: ALZ-21-e70019-s011.xlsx-2024_5_22_21_24_33-Unnamed_1
Genes (293): ABCF3, ACTC1, ACVR1, ADAM19, AKAP10, ANKHD1, ANKRA2, APEH, ARHGAP21, ARHGAP29, ARHGEF38, ARID3B, ARID4A, ASCC3, ASXL3, ATF2, ATOSA, ATP6V1B2, B3GALT4, BAAT, BAZ2B, BCL2, BDP1, BIN2, BOD1, BRD10, BRWD1, BRWD3, C3orf18, C3orf38, CADPS, CBFB, CCDC117, CCNE2, CCNT2, CCT3, CD79A, CDC37L1, CDK6, CECR2, CELSR3, CETN2, CHD1, CHD7, CHL1, CHST1, CHST2, CLCN6, COG2, COL25A1, CPNE8, CYRIA, DCBLD1, DCUN1D3, DEPDC5, DERL1, DESI2, DGKH, DLL4, DORIP1, DUSP11, EED, EFNA3, ELMOD2, ELOVL5, ENOPH1, EP300, EPC2, ERLIN1, EXOSC10, FAM91A1, FHIP2A, FIGN, FLRT2, FOSL2, FOXD1, FOXN2, FRAS1, FRS2, FST, FZD3, GALNT1, GALNT2, GALNT7, GIGYF1, GLCCI1, GPHB5, GPR157, GRAMD1B, GRB10, HNRNPA3, HNRNPM, HPS3, HSPA9, IGDCC3, IGF2BP1, INO80D, IP6K3, ITPRIP, JAK1, JAKMIP2, JARID2, JDP2, JMJD6, JOSD1, KIAA1549, KLF6, KLHL20, KLHL28, KPNA6, KXD1, LARP4, LCLAT1, LCOR, LHX1, LHX8, LIMCH1, LIN28B, LIPT2, LMBR1L, LNX2, LRCH2, LRIG1, LRIG3, LRRC17, LRRC8D, LSR, MAML1, MAN1A2, MAP3K2, MAP3K21, MAP4K4, MAPRE2, MAST4, MAT2A, MBOAT1, METTL2A, MEX3B, MGST3, MIER3, MMD, MMP16, MRPL51, MRPS5, MTDH, MTMR3, MYBL2, MYO10, MZT1, NAALADL2, NCEH1, NDEL1, NDUFB5, NEFL, NEMP2, NFATC3, NMD3, NR3C1, NR4A2, NR6A1, NT5E, NUCB1, NUFIP2, NUS1, NUTF2, PABPC1L, PAPOLA, PCDH10, PDE7A, PDSS1, PEX5L, PFN2, PHTF2, PIP4K2A, PIP5KL1, PIR, PLAGL2, PLK2, PLPPR4, PNP, POLH, POLR3C, POLR3E, PPARGC1B, PPM1J, PPP1R18, PPP4R3A, PRDM1, PRLR, PROSER1, PRTG, PSMA3, PSMD11, PTGFRN, R3HDM1, RAB14, RAB22A, RAB34, RAB38, RAB5A, RARG, RASA1, REPS1, RFX6, RGS17, RHEBL1, RHOB, RIOK2, RND3, RNF220, RNF40, ROR1, RORA, RRAD, RREB1, RUBCNL, RUNX2, SALL4, SATB1, SCARA5, SCN2A, SCN3A, SCN8A, SEC62, SEMA3A, SEPTIN8, SETD7, SGCB, SH3PXD2A, SHC1, SIX4, SLC12A2, SMARCAD1, SMIM13, SNAI1, SNX18, SOCS1, SOCS2, SOCS3, SOS1, SOWAHC, SOX11, SP4, SPEN, ST8SIA4, STARD7, STIM2, STK39, STOX2, STX3, SYNGR3, TAOK1, TASP1, TBC1D10B, TDG, TENM1, TENM3, TENT2, TENT5A, TGFBR2, TGFBRAP1, TGIF1, TMCC1, TMEFF1, TMEM170B, TMEM181, TMOD2, TNFAIP2, TNRC6A, TNRC6B, TOP1, TRIM71, TRIP12, TTLL7, TTN, TWF1, TXNDC15, TXNL4B, UBE2J1, UBN2, UNC5C, USP48, VAMP3, VAT1L, VEGFA, WDR82, XPR1, YIPF5, YOD1, ZFAT, ZNF608, ZNF644, ZNF710

Column: ALZ-21-e70019-s005.xlsx-AD_RISK_miRNA_targets-Supplemental_Table_10_AD_risk-related_miRNA_targets; ALZ-21-e70019-s005.xlsx-AD_RISK_miRNA_targets-Unnamed_1
Genes (188): ACVR2B, ADRB1, AGO3, ANKRD11, ANKRD44, APPL1, ARHGAP12, ARHGEF17, ARID1B, ARRDC3, ATP1B1, ATRX, ATXN3, B3GALT2, BACH2, BCAT2, BCL11B, BCL2L11, BMAL1, BOD1, BSDC1, BTG1, BTG2, CACNA1I, CASK, CD69, CDCA4, CEP97, CHMP7, CIC, CNEP1R1, COL27A1, CPEB2, CPEB3, CPEB4, CUX1, CXXC4, DCAF6, DENND4B, DKK3, DNAJB9, DSCAML1, DUSP10, DUSP5, EDEM1, EFR3A, ERGIC2, EVI5, FAM110C, FAM135A, FAM20C, FBXO3, FBXW7, FCHO2, FHIP2A, FLT1, FMN2, FMR1, FNIP2, FRMD6, FXR1, GFPT2, GNG5, GOLGA3, GOLGA4, GPR180, GRAMD1B, GRAMD2B, HIPK3, HMX3, HTR2A, HYCC2, ITGA5, ITGAV, ITPRID2, JMY, KAT2B, KCNK10, KITLG, KLF4, KLHL11, LATS2, LHFPL2, LMBR1L, LRP1B, LRP6, LRRC7, MAL2, MAN2A1, MAP1B, MAP2K4, MBNL1, MFHAS1, MIA3, MICB, MLXIP, MROH7, MYCBP2, MYLIP, MYO1B, NECAP1, NEFH, NEFL, NEFM, NTN4, OTUD3, PCDH11X, PDE10A, PDE4B, PFN2, PGAM1, PHLPP2, PKD2, PKDCC, PKP4, PLEKHA3, PLEKHB2, PNISR, POLK, PPP1R12A, PPP1R37, PPP2CA, PPP2CB, PPP2R5C, PRP4K, PSMB5, PTAR1, PTPN4, PTPRO, PUM1, RAB2A, RAD21, RBM47, RBMS1, RERE, REST, REV3L, RGS3, RHPN2, RIC1, RNF11, RNF141, RNF38, ROCK2, RORA, RPS6KA5, SACS, SEL1L, SERTAD3, SESN3, SGK3, SLAIN1, SLC12A5, SLC24A3, SLX4, SNN, SOX4, SPOCK2, SPPL2A, SREK1IP1, ST6GAL2, SUCO, TAB2, TAFA1, TAGAP, TASOR2, TENT4A, TEX2, TGIF1, TMEM184C, TMPO, TOB1, TOB2, TSEN34, TTC7B, TULP4, TWF1, UBE2W, UBE2Z, UGP2, USP28, UTRN, WASL, WWP2, ZBTB20, ZEB2, ZNF608, ZNF644
